Paper: PMC12044287
Gene lists read by software from the paper's tables and supplementary files (Rummagene). Names were converted to human gene symbols, whatever the organism studied; row order is not kept.

Column: JSO-131-356.nxml-Table_2-Gene_marker
Genes (16): PTEN, NF2, YAP1, RET, CDK4, BRAF, MDM2, PRKCA, NF1, NRAS, TP53, SOX10, EP300, KIT, TERT, NGFR
